Paper: PMC9911419
Gene lists read by software from the paper's tables and supplementary files (Rummagene). Names were converted to human gene symbols, whatever the organism studied; row order is not kept.

Column: Table_1.XLSX-Interrelation_data_among_genes-node1
Caption: briefly depicts the model’s approach. The interrelation data of all genes are presented in **Supplementary Table 1**  Click here for additional data file
Genes (1507): A2ML1, A4GALT, ABCA4, ABCB7, ABCC6, ABCD1, ABI1, ABI3BP, ABL1, ABL2, ABLIM2, ACAP2, ACE2, ACOT9, ACSF2, ACSL4, ACTRT1, ACVR1, ADAM12, ADAM23, ADARB1, ADCY9, ADGRG2, ADGRG4, ADGRL3, ADRB2, AFF1, AFF2, AFF3, AFG2A, AFG3L2, AGAP1, AGBL1, AGBL4, AGFG1, AGTR2, AHI1, AHR, AHRR, AIFM1, AK9, AKAP12, AKAP14, AKAP17A, AKAP4, AKAP6, ALAS2, ALCAM, ALG13, AMACR, AMER1, AMFR, AMMECR1, AMOT, ANAPC5, ANK3, ANKRD11, ANKRD12, ANKRD24, ANKS1A, ANKS1B, ANOS1, ANTXR1, AP1S2, AP1S3, AP3B1, APCDD1, APEX2, APLN, APLP2, APOO, APOOL, AR, ARAF, ARAP2, ARB2A, ARHGAP17, ARHGAP28, ARHGAP36, ARHGAP39, ARHGAP4, ARHGAP6, ARHGEF6, ARHGEF9, ARID1B, ARIH1, ARL13A, ARL15, ARMCX1, ARMCX2, ARMCX3, ARMCX4, ARMCX5, ARMCX6, ARR3, ARSD, ARSF, ARSH, ARSL, ARX, ASB11, ASB12, ASB3, ASB9, ASIC2, ASIC5, ASMT, ASMTL, ASNS, ASPSCR1, ASTN1, ATE1, ATF7IP, ATG4A, ATG7, ATP10A, ATP11C, ATP1A4, ATP1B4, ATP2B3, ATP6AP1, ATP6AP2, ATP7A, ATRNL1, ATRX, ATXN3L, AUTS2, AVPR2, AWAT2, AXDND1, AXIN1, BABAM2, BANK1, BAZ1B, BBX, BCAP31, BCL11B, BCL2L11, BCL7A, BCLAF3, BCOR, BCORL1, BDP1, BEND2, BEND7, BEST3, BEX2, BEX3, BEX4, BEX5, BFSP2, BGN, BICD1, BIRC2, BLM, BMP15, BMP7, BMPR1A, BMX, BRCC3, BRS3, BRWD1, BRWD3, BTBD9, BTK, C12orf56, C1GALT1C1, C2CD5, C3, C5, CA2, CA5B, CAAP1, CABIN1, CACNA1A, CACNA1B, CACNA1F, CACNA2D1, CACNB2, CACNB4, CADPS2, CAMK4, CAMSAP2, CAMTA1, CAPN6, CAPZA1, CAPZA2, CARMIL1, CASK, CASP3, CASR, CAV1, CC2D2A, CCAR1, CCDC120, CCDC13, CCDC146, CCDC160, CCDC22, CCDC25, CCDC3, CCNA2, CCNB1IP1, CCNB3, CCNH, CCNQ, CCSER1, CD200, CD22, CD40LG, CD58, CD93, CD99, CD99L2, CDA, CDC20, CDC25A, CDC25B, CDC25C, CDC27, CDC42BPA, CDCA2, CDCP1, CDH10, CDH13, CDH18, CDH3, CDK13, CDK16, CDK5R1, CDKL5, CDKN3, CDX4, CELF1, CELF4, CELSR1, CENPE, CENPF, CENPI, CEP112, CEP170, CEP41, CEPT1, CETN2, CFAP20DC, CFAP299, CFAP47, CFLAR, CFP, CGNL1, CHAMP1, CHEK2, CHGB, CHIC1, CHIC2, CHLSN, CHM, CHMP3, CHODL, CHRDL1, CHRM3, CHST11, CHST7, CHST9, CIRBP, CITED1, CLBA1, CLCN4, CLCN5, CLDN2, CLEC16A, CLIC2, CLIC5, CLINT1, CLK2, CLSTN2, CLTRN, CLU, CLVS2, CLYBL, CMC4, CMTM4, CMYA5, CNGA2, CNKSR2, CNOT1, CNTLN, CNTN5, CNTNAP2, CNTNAP5, COL11A2, COL19A1, COL22A1, COL23A1, COL24A1, COL4A5, COL4A6, COL5A2, COLGALT2, COMMD4, COMT, COP1, COX7B, CP, CPA6, CPNE4, CPNE8, CPS1, CPXCR1, CREB1, CREB5, CREBBP, CRLF2, CSAG1, CSF2RA, CSMD1, CSMD2, CSMD3, CSNK1G1, CSNK2A1, CSPP1, CSTF2, CT45A1, CT47B1, CT55, CTAG2, CTCF, CTNNA2, CTNNA3, CTNNBL1, CTNND2, CTPS1, CTPS2, CTTNBP2, CUL4B, CUX1, CWC25, CXCL8, CXorf38, CXorf58, CXorf65, CXorf66, CYBB, CYFIP2, CYLC1, CYP2C18, CYSLTR1, CYYR1, DAB1, DACH2, DAPK2, DCAF12L1, DCAF12L2, DCAF4, DCAF8L1, DCC, DCDC1, DCLK2, DCN, DCTN1, DCUN1D1, DCUN1D5, DCX, DDIT4L, DDX3X, DDX53, DDX60, DEF6, DENND1B, DENND3, DENND5A, DEPDC1B, DGKK, DHRS3, DHRSX, DHX57, DHX58, DIAPH2, DIAPH3, DICER1, DIPK2B, DKC1, DLG2, DLG3, DLGAP1, DMD, DMXL2, DNAAF6, DNAAF9, DNAH11, DNAH14, DNAJA1, DNASE1L1, DNER, DNMT1, DOCK11, DOCK3, DPF3, DPP10, DPYD, DRP2, DSCAM, DUSP16, DUSP9, DYM, DYNLT3, E2F2, EBF3, EBP, ECPAS, ECT2, EDA, EDA2R, EDIL3, EDN1, EFCAB7, EFHC2, EFNB1, EFR3B, EGFL6, EGFR, EHMT1, EIF1AX, EIF2AK2, EIF2S3, ELF4, ELK1, ELK4, ELMO1, ELOVL6, EMD, ENOX1, ENOX2, ENTREP1, EOLA1, EOLA2, EPB41L5, EPHA6, EPHA7, EPHB1, ERAS, ERBB2, ERBB4, ERBIN, ERC2, ERCC4, ERG, ERI3, ESCO1, ESR1, ESX1, ETNK1, ETS2, ETV1, ETV4, ETV6, EXOC1, EXOC2, EXOC4, EXT2, EYS, EZH2, EZR, F8, F9, FAAH2, FAF1, FAM120C, FAM133A, FAM199X, FAM47A, FAM47C, FAM50A, FAM9A, FAM9B, FAM9C, FANCB, FARP2, FARSB, FAT4, FATE1, FBLN7, FBN2, FBXL17, FBXL20, FBXL7, FBXO31, FBXW7, FCF1, FCHSD2, FER, FER1L6, FGD1, FGF13, FGF14, FGF16, FGF3, FGFR1, FGFR2, FGGY, FHIP2A, FHIT, FHL1, FLNA, FLT1, FLT3, FMN1, FMO1, FMOD, FMR1, FMR1NB, FOXA1, FOXO4, FOXP3, FREM3, FRMD4A, FRMD7, FRMPD4, FSHR, FSIP1, FSTL5, FTHL17, FTSJ1, FUNDC1, FUNDC2, G6PD, GAB3, GABRA3, GABRE, GABRG1, GABRG3, GABRQ, GAGE1, GAGE10, GALNTL6, GART, GAS7, GATA1, GATAD2B, GBE1, GDI1, GDPD2, GEMIN8, GHR, GJC1, GK, GLB1, GLG1, GLI2, GLIS3, GLMN, GLOD5, GLRA2, GLRB, GLUD2, GNB1, GNGT1, GNL3L, GOLGA3, GPAT4, GPATCH2, GPC3, GPC4, GPC5, GPC6, GPCPD1, GPHN, GPKOW, GPM6B, GPR101, GPR119, GPR143, GPR157, GPR158, GPR173, GPR174, GPR180, GPR50, GPRASP2, GPRASP3, GPSM2, GRAMD1C, GRIA3, GRID2, GRIK2, GRIPAP1, GRM1, GRM5, GRPR, GSK3B, GSPT2, GTF2I, GTPBP6, GUCY1B1, GUCY2F, GYG2, GYS2, HACE1, HAUS4, HAUS7, HBS1L, HCCS, HCFC1, HDAC2, HDAC4, HDAC6, HDAC8, HDAC9, HDX, HEPH, HGF, HHAT, HIF1A, HIVEP3, HJURP, HMGA2, HMGB3, HMGCLL1, HMGN5, HNRNPU, HOXC6, HPRT1, HPSE2, HS3ST3A1, HS6ST2, HS6ST3, HSD17B12, HSD3B1, HSPA12B, HSPA8, HSPH1, HTATSF1, HTR1E, HTR2C, HUWE1, HYDIN, HYKK, IDH3G, IDS, IFI16, IFIH1, IGBP1, IGF1R, IGFBP5, IGSF1, IKBKG, IL13RA1, IL13RA2, IL18, IL1RAPL1, IL1RAPL2, IL23R, IL2RG, IL3RA, IL7R, IL9R, ILRUN, IMMP2L, INO80, INPP5F, INTS6L, IQGAP3, IQSEC1, IQSEC2, IRAG2, IRAK1, IRF2BP2, IRS4, ITGA4, ITGA5, ITGA6, ITGA8, ITGAE, ITGB5, ITIH6, ITM2A, IVD, IVNS1ABP, JADE3, JAML, JAZF1, KCNAB2, KCNC2, KCND1, KCNE5, KCNH2, KCNMA1, KCNQ5, KCNT2, KDM5C, KDM6A, KHDRBS2, KHDRBS3, KIAA0825, KIAA1210, KIAA1958, KIF13A, KIF13B, KIF4A, KIN, KIRREL3, KITLG, KLF8, KLHL1, KLHL13, KLHL14, KLHL15, KLHL34, KLHL4, KMT2C, KNSTRN, KRABD4, L1CAM, LAGE3, LAMP2, LANCL3, LARGE1, LAS1L, LCOR, LDLRAD3, LDOC1, LETMD1, LGALS3, LHFPL1, LHFPL6, LIG4, LIMA1, LIN52, LIPC, LIX1, LMO2, LONP2, LONRF3, LPAR4, LPCAT4, LPP, LPXN, LRCH2, LRFN2, LRP12, LRP1B, LRP5, LRRIQ3, LRWD1, LSAMP, LSM11, LTO1, LUC7L, LUC7L2, LUZP2, LUZP4, LY75-CD302, MACROD2, MAD1L1, MAGEA1, MAGEA11, MAGEA12, MAGEA4, MAGEA8, MAGEB1, MAGEB10, MAGEB16, MAGEB18, MAGEB2, MAGEB4, MAGEB6, MAGEC1, MAGEC2, MAGEC3, MAGED1, MAGED2, MAGEE1, MAGEE2, MAGEH1, MAGI1, MAGIX, MAGT1, MAL2, MAML2, MAML3, MAMLD1, MAOA, MAOB, MAP2K1, MAP2K6, MAP2K7, MAP3K15, MAP3K5, MAP3K7, MAP4K4, MAP7, MAP7D2, MAP7D3, MAPK1, MAPT, MAST2, MAT2A, MBD5, MBNL1, MBNL3, MBTPS2, MCCC1, MCF2, MCM2, MCM4, MCM5, MCM6, MCM9, MCPH1, MCTS1, MCUB, MCUR1, MDGA2, ME3, MECP2, MED12, MED12L, MED13L, MED14, MED4, MEGF11, MELTF, MFAP1, MGAT4C, MGMT, MICU2, MID1, MID1IP1, MID2, MIEN1, MITF, MLLT3, MLLT6, MMGT1, MMP16, MMP2, MMP24, MMP9, MON2, MORC4, MORF4L2, MOSPD1, MOSPD2, MOV10L1, MPHOSPH10, MPP1, MSH3, MSL3, MSN, MTBP, MTDH, MTHFD2, MTM1, MTMR1, MTMR12, MTMR2, MTMR8, MTOR, MTURN, MXRA5, MYCBP2, MYH7B, MYO16, MYO1E, MYO3B, MYOF, MYOM1, MYOZ3, MYRIP, MYT1L, NAA10, NAA25, NAALADL2, NADK2, NALF1, NALF2, NAP1L3, NAV2, NCAPG2, NCBP1, NCBP3, NCK2, NCKAP5, NCOA7, NCOR2, NDC1, NDP, NDUFA1, NDUFB11, NEDD4L, NEGR1, NEK3, NELL1, NELL2, NEXMIF, NF1, NFIA, NFIC, NHS, NHSL2, NKAIN2, NKAP, NKRF, NLGN1, NLGN3, NLGN4X, NMU, NOS2, NOX1, NPAS3, NPHP1, NR0B1, NRAS, NRCAM, NRG1, NRG3, NRP2, NRXN3, NSDHL, NSUN4, NTM, NTN4, NTRK1, NTRK2, NUDT10, NUDT11, NUP153, NUP155, NUP37, NUP50, NUP62CL, NUSAP1, NXF2B, NXF3, NXT2, NYX, OBSCN, OCRL, OFD1, OLFM3, OPHN1, OPN1LW, ORC2, ORC6, OSBP2, OSBPL10, OTC, OTUD5, OTUD6A, OTUD6B, OXSR1, P2RY10, P2RY4, P2RY8, PABIR2, PABIR3, PABPC1L2B, PABPC5, PAGE1, PAGE2B, PAGE4, PAGE5, PAH, PAK3, PARD3, PARD3B, PARD6B, PARD6G, PARN, PARP1, PARP4, PASD1, PAX3, PAXIP1, PBDC1, PBX3, PCDH11X, PCDH15, PCDH19, PCDH9, PCLAF, PCNA, PCNX4, PCP4, PCSK1N, PCSK6, PCYT1B, PDCD10, PDE1C, PDE4D, PDE6D, PDE7A, PDGFRB, PDGFRL, PDHA1, PDK3, PDLIM3, PDLIM5, PDS5B, PDZD11, PDZD4, PEX12, PEX5, PFKFB1, PGAP1, PGK1, PHEX, PHF10, PHF21A, PHF5A, PHF6, PHF8, PHKA1, PHKA2, PHLDB1, PIAS2, PIBF1, PIGA, PIGF, PIGN, PIK3C2A, PIK3C2G, PIM2, PIN4, PINX1, PIP5K1A, PJA1, PKD2, PKHD1, PKIB, PKNOX2, PLAC1, PLCB4, PLCG2, PLCXD1, PLCXD3, PLD1, PLD5, PLEKHA1, PLEKHA7, PLP1, PLP2, PLPP1, PLPP3, PLS3, PLXNA3, PLXNA4, PLXNB3, PNCK, PNMA3, PNPLA4, POC5, POF1B, POGZ, POLA1, POLA2, POLG, POLQ, POLR3E, POMC, PORCN, POU2F1, POU3F4, PPARGC1A, PPEF1, PPM1D, PPP1R12A, PPP1R14C, PPP1R3F, PPP2R1A, PPP2R2B, PPP2R3B, PPP2R5C, PPP2R5D, PPP4R3B, PPP6C, PQBP1, PRAF2, PRC1, PRDM16, PRDM2, PRDM6, PRDX4, PREPL, PREX1, PREX2, PRICKLE3, PRIM2, PRKAB1, PRKAG2, PRKCSH, PRKD1, PRKG1, PRKN, PRKX, PRMT1, PRPS1, PRPS2, PRPSAP1, PRRG1, PRRG3, PRUNE2, PSMA4, PSMD10, PSPC1, PTCH1, PTCHD1, PTCHD4, PTGS1, PTGS2, PTK2, PTPRD, PTPRR, PTPRT, PUDP, PWWP3B, PXDNL, RAB27A, RAB33A, RAB39B, RAB3A, RAB3GAP1, RAB40A, RAB41, RAB9A, RAB9B, RAD21, RAD50, RAD51B, RADX, RAI2, RALBP1, RALGAPA2, RALGPS1, RALYL, RANBP2, RAP2C, RAPGEF4, RARB, RARS2, RASGRF1, RASSF3, RBBP5, RBBP7, RBFOX1, RBFOX2, RBKS, RBM10, RBM20, RBM28, RBM3, RBM39, RBM41, RBM47, RBM4B, RBMX, RBMX2, RBPMS, RCAN1, RCAN3, RD3, RDH13, REG4, REL, RELB, RELN, RENBP, REPS2, RERE, REV3L, RFC1, RFC3, RFC4, RFLNA, RGN, RGS17, RGS21, RGS7, RHOA, RHOBTB1, RHOJ, RHOQ, RHOXF1, RIBC1, RIMS1, RIMS2, RLIM, RNF128, RNF152, RNF216, RNF217, RNF43, ROBO1, ROBO2, RORA, RORC, ROS1, RP2, RPA2, RPGR, RPIA, RPL10, RPL36A, RPL36A-HNRNPH2, RPL39, RPN1, RPS4X, RPS6KA3, RPS6KA5, RPS6KA6, RPS6KB1, RPTOR, RRAGB, RRAGD, RRP8, RS1, RSKR, RSPH1, RSPRY1, RSRC1, RTL8C, RTL9, RUBCN, RUNX1T1, RXRA, RYR2, RYR3, S100B, SAGE1, SALL1, SAP30, SASH3, SAT1, SATL1, SBNO2, SCAPER, SCML2, SCN1A, SCN9A, SCNN1B, SDC1, SDCCAG8, SEC16A, SEC24D, SEMA3E, SEMA5A, SENP1, SEPTIN6, SERPINA7, SERPINB5, SERPINB7, SET, SETD4, SEZ6L, SFI1, SFRP2, SGCZ, SH2D1A, SH3BGRL, SH3GLB2, SH3KBP1, SHISA6, SHISAL2A, SHOX, SHROOM2, SHROOM4, SIAH1, SIRT3, SLC10A1, SLC10A3, SLC11A2, SLC12A6, SLC15A5, SLC16A2, SLC17A7, SLC22A3, SLC23A2, SLC24A3, SLC24A4, SLC25A14, SLC25A43, SLC25A5, SLC25A6, SLC35A2, SLC38A11, SLC38A5, SLC41A3, SLC49A4, SLC4A10, SLC6A14, SLC6A8, SLC7A3, SLC9A6, SLC9A7, SLCO1A2, SLCO5A1, SLIT1, SLITRK2, SLITRK4, SMAD2, SMARCA1, SMARCB1, SMARCE1, SMC1A, SMC4, SMOX, SMPX, SMURF1, SMYD3, SNRNP200, SNTB1, SNX12, SNX24, SNX29, SNX3, SNX4, SOD2, SOX3, SOX4, SOX5, SOX6, SPANXN1, SPANXN2, SPANXN3, SPANXN4, SPATA7, SPEF2, SPIDR, SPIN3, SPRY3, SPTB, SRC, SRGAP2B, SRPK3, SRPX2, SRSF3, SSX1, SSX3, SSX7, STAG2, STARD8, STAT4, STEEP1, STIP1, STK11, STK26, STK39, STS, STX18, STX2, SUFU, SUGCT, SUV39H1, SYAP1, SYK, SYN1, SYNDIG1, SYNPO2, SYP, SYT1, SYT17, SYT2, SYTL4, SYTL5, TAB3, TAC1, TACR1, TAF4, TAF6, TAF7L, TAFA1, TASL, TASOR2, TBC1D25, TBC1D8B, TBC1D9, TBL1X, TBX22, TCEAL2, TCEAL6, TCEAL7, TCEAL8, TCL1A, TEK, TENM1, TENT5D, TERF2, TET2, TEX11, TEX13B, TEX28, TFDP1, TFE3, TG, TGFB1, TGS1, THBD, THBS2, THOC1, THOC2, THRAP3, TIMM17B, TIMP2, TIPIN, TKTL1, TLK1, TLR7, TMED5, TMEM108, TMEM132B, TMEM132C, TMEM132D, TMEM164, TMEM185A, TMEM187, TMEM35A, TMEM47, TMLHE, TNC, TNFRSF10B, TNIK, TNK2, TOP1, TOP2A, TOP2B, TOP3A, TPH2, TPTE, TRAPPC2, TRIM33, TRIM5, TRMT2B, TRPC5, TRPC6, TRPM3, TRPM6, TSC22D3, TSG101, TSPAN7, TSPYL2, TSR2, TTC28, TXLNG, TXNIP, U2AF2, UBA1, UBAC1, UBE2A, UBE2E2, UBE2H, UBE2U, UBE2W, UBL4A, UBQLN2, UBR1, UBR5, UNC13B, UPF3B, USP11, USP26, USP9X, UTP14A, UVSSA, UXT, VAMP2, VAMP7, VAPA, VAV1, VAV2, VAV3, VCAN, VCF2, VCL, VEGFD, VEPH1, VGLL1, VIRMA, VKORC1L1, VPS39, VPS50, VSIG4, WAS, WASF3, WBP11, WDFY1, WDFY2, WDFY4, WDR13, WDR17, WDR7, WIPF3, WNT11, WWC3, WWP2, XKR4, XPA, XRN2, YTHDC1, YTHDF2, YWHAE, ZBTB8A, ZC3H13, ZC4H2, ZCCHC12, ZDHHC15, ZDHHC9, ZFX

Column: Table_1.XLSX-Interrelation_data_among_genes-node2
Caption: briefly depicts the model’s approach. The interrelation data of all genes are presented in **Supplementary Table 1**  Click here for additional data file
Genes (1547): ABCC6, ABI3BP, ABL1, ABL2, ACSL4, ADAM23, ADGRG2, ADGRG4, ADGRL3, ADRB2, AFF1, AFF3, AFG2A, AFG3L2, AGTR2, AHI1, AK9, AKAP12, AKAP14, AKAP4, AKAP6, ALAS2, ALG13, AMACR, AMER1, AMMECR1, AMOT, ANKS1A, ANKS1B, ANOS1, AP1S3, AP3B1, APLN, APOO, APOOL, AR, ARAF, ARB2A, ARHGAP17, ARHGAP28, ARHGAP36, ARHGAP6, ARHGEF6, ARHGEF9, ARID1B, ARIH1, ARL13A, ARR3, ARSF, ARX, ASIC5, ASMT, ASMTL, ATG4A, ATG7, ATP11C, ATP1B4, ATP2B3, ATP6AP1, ATP6AP2, ATP7A, ATRX, ATXN3L, AVPR2, AWAT1, AXDND1, AXIN1, BABAM2, BAZ1B, BCAP31, BCL2L11, BCL7A, BCLAF3, BCOR, BCORL1, BDP1, BEX3, BEX4, BEX5, BGN, BIRC2, BLM, BMP15, BMP7, BMPR1A, BRCC3, BRS3, BRWD1, BRWD3, BTBD9, BTK, C1QTNF1, C2CD5, C3, C5, CA2, CA5B, CAAP1, CABIN1, CACNA1A, CACNA1B, CACNA1F, CACNA2D1, CACNB2, CACNB4, CADPS2, CAMK4, CAPN6, CAPZA1, CAPZA2, CARMIL1, CASK, CASP3, CASR, CAV1, CBLL2, CC2D2A, CCDC120, CCDC191, CCDC22, CCDC3, CCNA2, CCNB3, CCNH, CCNQ, CD200, CD22, CD40LG, CD58, CD93, CD99, CD99L2, CDA, CDC20, CDC25A, CDC25B, CDC25C, CDC27, CDC42BPA, CDCA2, CDCP1, CDH13, CDH18, CDH3, CDK13, CDK16, CDK5R1, CDKL5, CDKN3, CELF4, CENPE, CENPF, CENPI, CEP170, CEP41, CETN2, CFAP47, CFLAR, CFP, CHEK2, CHIC1, CHIC2, CHM, CHODL, CHRDL1, CHST11, CHST7, CHST9, CITED1, CLBA1, CLCN4, CLCN5, CLDN2, CLEC16A, CLIC2, CLIC5, CLINT1, CLTRN, CLU, CLVS2, CLYBL, CMC4, CMYA5, CNGA2, CNKSR2, CNOT1, CNTLN, CNTN5, CNTNAP2, CNTNAP5, COL11A2, COL19A1, COL22A1, COL23A1, COL24A1, COL4A5, COL4A6, COL5A2, COLGALT2, COMMD4, COMT, COP1, CP, CPA6, CPNE4, CPS1, CPXCR1, CREB1, CREB5, CREBBP, CRLF2, CSF2RA, CSMD1, CSMD2, CSMD3, CSNK1G1, CSNK2A1, CSPP1, CSTF2, CT55, CTAG2, CTCF, CTNNA2, CTNNA3, CTNNBL1, CTNND2, CTPS1, CTPS2, CTTNBP2, CUL4B, CUX1, CXCL8, CXorf38, CXorf58, CXorf66, CYBB, CYFIP2, CYLC1, DAB1, DACH2, DAPK2, DCAF12L1, DCAF12L2, DCAF4, DCAF8L1, DCC, DCN, DCTN1, DCUN1D1, DCUN1D5, DCX, DDIT4L, DDX3X, DDX53, DDX60, DEF6, DENND1B, DENND2B, DENND3, DENND5A, DEPDC1B, DGKK, DHRS3, DHRSX, DHX57, DHX58, DIAPH2, DIAPH3, DICER1, DKC1, DLG2, DLG3, DLGAP1, DMD, DMXL2, DNAAF6, DNAH11, DNAH14, DNAH3, DNAJA1, DNER, DNMT1, DOCK11, DOCK3, DPF3, DPP10, DPYD, DRC3, DRP2, DSCAM, DUSP9, DYM, DYNLT3, E2F2, EBF3, EBP, ECPAS, ECT2, EDA2R, EDIL3, EDN1, EFCAB7, EFHC2, EGFL6, EGFR, EHMT1, EIF1AX, EIF2AK2, EIF2S3, ELF4, ELK1, ELK4, ELMO1, ELOVL6, EMD, ENOX2, ENTREP1, EOLA2, EPB41L5, EPHA6, EPHA7, EPHB1, ERBB2, ERBB4, ERBIN, ERC2, ERCC4, ERG, ERI3, ESCO1, ESR1, ESX1, ETNK1, ETS2, ETV1, ETV4, ETV6, EXOC1, EXOC2, EXOC4, EXT2, EYS, EZH2, EZR, F8, F9, FAAH2, FAF1, FAM120C, FAM133A, FAM13C, FAM199X, FAM3A, FAM47A, FAM47C, FAM50A, FAM9A, FAM9B, FAM9C, FANCB, FARP2, FARSB, FAT4, FATE1, FBN2, FBXL20, FBXL7, FBXO31, FBXW7, FCF1, FCHSD2, FER, FER1L6, FGD1, FGF13, FGF14, FGF16, FGF3, FGFR1, FGFR2, FGGY, FHIP2A, FHIT, FHL1, FLNA, FLT1, FLT3, FMN1, FMO1, FMOD, FMR1, FMR1NB, FOXA1, FOXO4, FOXP3, FRMD4A, FRMD7, FRMPD4, FSHR, FSIP1, FSTL5, FTHL17, FTSJ1, FUNDC1, FUNDC2, G6PD, GABRA3, GABRE, GABRG1, GABRG3, GABRQ, GAGE1, GALNT17, GALNTL6, GART, GAS7, GATA1, GATAD2B, GBE1, GDI1, GEMIN8, GHR, GK, GLB1, GLI2, GLIS3, GLMN, GLRA2, GLRB, GLUD2, GNB1, GNGT1, GNL3L, GOLGA3, GPAT4, GPC3, GPC4, GPC5, GPC6, GPCPD1, GPHN, GPKOW, GPM6B, GPR101, GPR119, GPR143, GPR157, GPR158, GPR173, GPR174, GPR180, GPR50, GPRASP2, GPRASP3, GPSM2, GRIA3, GRID2, GRIK2, GRIPAP1, GRM1, GRM5, GRPR, GSK3B, GSPT2, GTF2I, GTPBP6, GUCY1B1, GUCY2F, GYG2, GYS2, HACD2, HAUS7, HBS1L, HCCS, HCFC1, HDAC2, HDAC4, HDAC6, HDAC8, HDAC9, HDX, HEPH, HGF, HIF1A, HIVEP3, HJURP, HMGA2, HMGB3, HMGCLL1, HMGN5, HNRNPU, HOXC6, HPRT1, HPSE2, HS3ST3A1, HS6ST2, HS6ST3, HSD17B12, HSD3B1, HSPA12B, HSPA8, HSPH1, HTATSF1, HTR1E, HTR2C, HUWE1, HYDIN, IDH3G, IDS, IFI16, IFIH1, IFT56, IGBP1, IGF1R, IGFBP5, IGSF1, IKBKG, IL13RA1, IL13RA2, IL18, IL1RAPL1, IL1RAPL2, IL23R, IL2RG, IL3RA, IL7R, IL9R, ILRUN, IMMP2L, INO80, INPP5F, INTS6L, IP6K2, IQGAP3, IQSEC1, IQSEC2, IRAG2, IRAK1, IRS4, ITGA4, ITGA5, ITGA6, ITGA8, ITGAE, ITGB5, ITIH6, ITM2A, IVD, IVNS1ABP, JADE3, JAZF1, KCNAB2, KCNC2, KCND1, KCNE5, KCNH2, KCNMA1, KCNQ5, KCNT2, KDM5C, KDM6A, KHDRBS2, KHDRBS3, KIAA1210, KIAA1958, KIF13A, KIF13B, KIF4A, KIRREL3, KITLG, KLF8, KLHL1, KLHL13, KLHL14, KLHL15, KLHL32, KLHL34, KLHL4, KLHL41, KMT2C, KNSTRN, KRABD4, L1CAM, LAGE3, LAMP2, LANCL3, LARGE1, LAS1L, LCOR, LDLRAD3, LDOC1, LETMD1, LGALS3, LHFPL1, LHFPL6, LIG4, LIMA1, LIN52, LIPC, LIX1, LMO2, LONP2, LONRF3, LPAR4, LPCAT4, LPP, LPXN, LRFN2, LRP12, LRP1B, LRP5, LRRIQ3, LRWD1, LSM11, LTO1, LUC7L, LUC7L2, LUZP2, LY75-CD302, MACROD2, MAD1L1, MAGEA1, MAGEA11, MAGEA12, MAGEA4, MAGEA8, MAGEB1, MAGEB10, MAGEB16, MAGEB18, MAGEB2, MAGEB3, MAGEB4, MAGEB6, MAGEC1, MAGEC2, MAGEC3, MAGED1, MAGED2, MAGEE1, MAGEE2, MAGEH1, MAGI1, MAGT1, MAL2, MAML2, MAML3, MAMLD1, MAOA, MAOB, MAP2K1, MAP2K6, MAP2K7, MAP3K15, MAP3K5, MAP3K7, MAP4K4, MAP7D2, MAP7D3, MAPK1, MAPT, MAST2, MAT2A, MBD5, MBNL1, MBNL3, MBTPS2, MCCC1, MCF2, MCM2, MCM4, MCM5, MCM6, MCM9, MCPH1, MCTS1, MCUB, MCUR1, MDGA2, ME3, MECP2, MED12, MED12L, MED13L, MED14, MED4, MEGF11, MELTF, MFAP1, MGAT4C, MGMT, MICU2, MICU3, MID1, MID1IP1, MID2, MIEN1, MIMS1, MITF, MLLT3, MLLT6, MMGT1, MMP16, MMP2, MMP24, MMP9, MON2, MORC4, MORF4L2, MOSPD1, MOSPD2, MOV10L1, MPHOSPH10, MPP1, MSH3, MSL3, MSN, MTBP, MTDH, MTHFD2, MTM1, MTMR1, MTMR12, MTMR2, MTMR8, MTOR, MXRA5, MYCBP2, MYH7B, MYO16, MYO1E, MYO3B, MYOF, MYOM1, MYRIP, MYT1L, NAA10, NAA25, NAALADL2, NADK2, NALF1, NALF2, NAP1L3, NAV2, NCAPG2, NCBP1, NCK2, NCOA7, NCOR2, NDC1, NDP, NDUFA1, NDUFB11, NDUFC2-KCTD14, NEDD4L, NEGR1, NELL1, NELL2, NEXMIF, NF1, NFIA, NFIC, NHLRC2, NHS, NHSL2, NKAIN2, NKAP, NKRF, NLGN1, NLGN3, NLGN4X, NLRP13, NMU, NOL4, NOS2, NOX1, NPAS3, NPHP1, NR0B1, NRAS, NRCAM, NRDC, NRG1, NRG3, NRP2, NRXN3, NSDHL, NSUN4, NTAQ1, NTM, NTN4, NTRK1, NTRK2, NUDT11, NUP153, NUP155, NUP37, NUP50, NUP62CL, NUSAP1, NXF2B, NXF3, NXT2, NYAP2, NYX, OBSCN, OCRL, OFD1, OLFM3, OPHN1, OPN1LW, OR13H1, ORC2, ORC6, OSBP2, OSBPL10, OTC, OTUD5, OTUD6A, OTUD6B, OXSR1, P2RY10, P2RY4, P2RY8, PABIR2, PABIR3, PABPC1L2A, PABPC1L2B, PABPC5, PAGE1, PAGE2B, PAGE3, PAGE4, PAGE5, PAH, PAK3, PAMR1, PARD3, PARD3B, PARD6B, PARD6G, PARN, PARP1, PARP4, PASD1, PAX3, PAXIP1, PBDC1, PBX3, PCDH11X, PCDH15, PCDH19, PCDH9, PCLAF, PCNA, PCNX2, PCNX4, PCP4, PCSK1N, PCSK6, PCYT1B, PDCD10, PDE1C, PDE4D, PDE6D, PDE7A, PDGFRB, PDGFRL, PDHA1, PDK3, PDLIM3, PDLIM5, PDS5B, PDZD11, PDZD4, PDZRN4, PEX12, PEX5, PFKFB1, PGK1, PGRMC1, PHEX, PHF10, PHF21A, PHF5A, PHF6, PHF8, PHKA1, PHKA2, PHLDB1, PHTF1, PIAS2, PIBF1, PIGA, PIGF, PIGN, PIK3C2A, PIK3C2G, PIM2, PIN4, PINX1, PIP5K1A, PIR, PJA1, PKD2, PKHD1, PKIB, PKNOX2, PLAC1, PLAC8, PLCB4, PLCG2, PLCXD1, PLD1, PLD5, PLEKHA1, PLEKHA7, PLP1, PLP2, PLPP1, PLPP3, PLS3, PLXNA3, PLXNA4, PLXNB3, PNCK, PNMA3, PNPLA4, POC5, POF1B, POGZ, POLA1, POLA2, POLG, POLQ, POLR3E, POMC, PORCN, POU2F1, POU3F4, PPARGC1A, PPEF1, PPM1D, PPM1H, PPP1R12A, PPP1R14C, PPP1R14D, PPP1R3F, PPP2R1A, PPP2R2B, PPP2R3B, PPP2R5C, PPP2R5D, PPP4R3B, PPP6C, PQBP1, PRAF2, PRC1, PRDM16, PRDM2, PRDM6, PRDX4, PREPL, PREX1, PREX2, PRICKLE3, PRIM2, PRKAB1, PRKAG2, PRKCSH, PRKD1, PRKG1, PRKN, PRKX, PRMT1, PROCA1, PRPS1, PRPS2, PRPSAP1, PRRG1, PRRG3, PRUNE2, PSMA4, PSMD10, PSPC1, PTCH1, PTCHD1, PTCHD4, PTCRA, PTGS1, PTGS2, PTK2, PTPN9, PTPRD, PTPRR, PTPRT, PUDP, PWWP3B, PXDNL, PYGL, RAB27A, RAB33A, RAB39B, RAB3A, RAB3GAP1, RAB40A, RAB41, RAB9A, RAB9B, RAD21, RAD50, RAD51B, RAI2, RALBP1, RALGAPA2, RALGPS1, RALYL, RANBP2, RAP2C, RAPGEF4, RAPGEF6, RARB, RARS2, RASGRF1, RASSF3, RBBP5, RBBP7, RBFOX1, RBFOX2, RBKS, RBM10, RBM20, RBM28, RBM3, RBM39, RBM41, RBM47, RBM4B, RBMS3, RBMX, RBMX2, RBPMS, RBSN, RCAN1, RCAN3, RCN1, RD3, RDH13, REG4, REL, RELB, RELN, RENBP, REPS2, RERE, REV3L, RFC1, RFC3, RFC4, RFLNA, RGN, RGS17, RGS21, RGS7, RHOA, RHOBTB1, RHOJ, RHOQ, RHOXF1, RIBC1, RIMS1, RIMS2, RIPPLY1, RLIM, RNF128, RNF216, RNF43, ROBO1, ROBO2, RORA, RORC, ROS1, RP2, RPA2, RPGR, RPIA, RPL10, RPL36A, RPL36A-HNRNPH2, RPL39, RPN1, RPS4X, RPS6KA3, RPS6KA5, RPS6KA6, RPS6KB1, RPTOR, RRAGB, RRAGD, RRP8, RS1, RSKR, RSPH1, RSPRY1, RSRC1, RSRP1, RTL3, RTL4, RTL9, RUBCN, RUNX1T1, RXRA, RYR2, RYR3, S100B, S100Z, SAGE1, SALL1, SAP30, SASH3, SAT1, SATL1, SBNO2, SCAPER, SCML2, SCN1A, SCN9A, SCNN1B, SDC1, SDCCAG8, SEC11A, SEC14L2, SEC16A, SEC24D, SEMA3E, SEMA5A, SENP1, SEPTIN6, SERPINA7, SERPINB5, SERPINB7, SET, SETD4, SEZ6L, SFI1, SFR1, SFRP2, SGCZ, SH2D1A, SH3BGRL, SH3GLB2, SH3KBP1, SHISA6, SHISAL2A, SHOX, SHROOM2, SHROOM4, SIAH1, SIPA1L1, SIRT3, SKA2, SLC10A1, SLC10A3, SLC11A2, SLC12A6, SLC15A5, SLC16A2, SLC17A7, SLC22A3, SLC23A2, SLC24A3, SLC24A4, SLC25A14, SLC25A43, SLC25A5, SLC25A53, SLC25A6, SLC30A6, SLC35A2, SLC35F2, SLC38A11, SLC38A5, SLC41A3, SLC44A1, SLC49A4, SLC4A10, SLC6A14, SLC6A8, SLC7A3, SLC9A6, SLC9A7, SLC9A9, SLCO1A2, SLCO5A1, SLIT1, SLIT3, SLITRK2, SLITRK4, SMAD2, SMARCA1, SMARCB1, SMARCE1, SMC1A, SMC4, SMOX, SMPX, SMS, SMURF1, SMYD3, SNRNP200, SNTB1, SNTG1, SNX12, SNX24, SNX29, SNX3, SNX4, SOD2, SOWAHD, SOX3, SOX4, SOX5, SOX6, SPAG9, SPANXN1, SPANXN2, SPANXN3, SPANXN4, SPATA18, SPATA7, SPEF2, SPIDR, SPIN3, SPIN4, SPRY3, SPTB, SRC, SRGAP2B, SRPK3, SRPX, SRPX2, SRSF3, SSBP2, SSX1, SSX3, SSX4B, SSX5, SSX7, ST18, ST6GALNAC5, STAG2, STARD8, STAT4, STEAP2, STEEP1, STIP1, STK11, STK26, STK39, STS, STX18, STX2, SUFU, SUGCT, SULF2, SUV39H1, SVEP1, SYAP1, SYK, SYN1, SYNDIG1, SYNPO2, SYP, SYT1, SYT17, SYT2, SYTL4, SYTL5, TAB3, TAC1, TACR1, TAF4, TAF6, TAF7L, TAFA1, TANC2, TBC1D25, TBC1D5, TBC1D8B, TBC1D9, TBL1X, TBX22, TC2N, TCEAL2, TCEAL6, TCEAL7, TCEAL8, TCEANC, TCL1A, TEK, TENM1, TENM2, TENT5D, TERF2, TET2, TEX11, TEX13B, TEX28, TFDP1, TFDP3, TFE3, TG, TGFB1, TGS1, THBD, THBS2, THOC1, THOC2, THRAP3, THSD4, TIMM17B, TIMM8A, TIMP2, TIPIN, TKTL1, TLK1, TLR7, TLX1, TM4SF20, TMC5, TMED5, TMEFF2, TMEM108, TMEM132B, TMEM132C, TMEM132D, TMEM161B, TMEM163, TMEM164, TMEM185A, TMEM187, TMEM219, TMEM255A, TMEM263, TMEM35A, TMEM47, TMLHE, TMTC1, TNC, TNFRSF10B, TNIK, TNK2, TNMD, TOP1, TOP2A, TOP2B, TOP3A, TPH2, TPK1, TPTE, TRAF4, TRAPPC2, TREX2, TRIM33, TRIM5, TRMT2B, TRO, TRPC5, TRPC6, TRPC7, TRPM3, TRPM6, TSC22D3, TSG101, TSGA10, TSHR, TSPAN3, TSPAN6, TSPAN7, TSPEAR, TSPYL2, TSR2, TTC28, TTC3, TTC38, TUBGCP3, TUT4, TXLNG, TXNDC15, TXNIP, U2AF2, UBA1, UBAC1, UBASH3A, UBE2A, UBE2E2, UBE2H, UBE2U, UBE2W, UBL4A, UBP1, UBQLN2, UBR1, UBR5, UBTD2, UBXN2B, UGGT2, UGT3A1, ULK4, UNC13B, UNC13C, UPF3B, UPRT, USH2A, USP11, USP22, USP26, USP27X, USP48, USP51, USP9X, UTP14A, UTS2B, UVSSA, UXT, VAC14, VAMP2, VAMP7, VAPA, VAV1, VAV2, VAV3, VBP1, VCAN, VCL, VEGFD, VEPH1, VGLL1, VGLL4, VIRMA, VKORC1L1, VMA21, VPS13B, VPS39, VSIG4, VWA8, VWC2L, VWCE, WAS, WASF3, WBP11, WBP1L, WDFY1, WDFY2, WDFY3, WDFY4, WDR13, WDR17, WDR44, WDR45, WDR49, WDR64, WDR7, WDR70, WDR72, WDTC1, WFDC1, WIPF3, WNK3, WNT11, WNT5B, WWC3, WWP2, XAGE3, XAGE5, XG, XIAP, XK, XKR4, XKR6, XKRX, XPA, XPC, XPNPEP2, XPO6, XRN2, XRRA1, XYLT1, YIPF6, YTHDC1, YTHDF2, YWHAE, YWHAQ, ZBTB16, ZBTB26, ZBTB33, ZBTB37, ZBTB46, ZBTB8A, ZC3H12B, ZC3H13, ZC4H2, ZCCHC12, ZCCHC13, ZCCHC14, ZDHHC15, ZDHHC17, ZDHHC9, ZEB2, ZFAND3, ZFP42, ZFPM2, ZFR, ZFX, ZIC3, ZMAT1, ZMYND8, ZNF157, ZNF182, ZNF275, ZNF280C, ZNF385D, ZNF41, ZNF423, ZNF449, ZNF45, ZNF473, ZNF490, ZNF521, ZNF536, ZNF541, ZNF578, ZNF606, ZNF622, ZNF624, ZNF630, ZNF658, ZNF674, ZNF682, ZNF711, ZNF786, ZNF804B, ZNF81, ZRANB3, ZRSR2, ZXDA, ZXDB
